Gene lists read by software from the paper's tables and supplementary files (Rummagene). Names were converted to human gene symbols, whatever the organism studied; row order is not kept.

Genes (24): BRAF, AR, CD274, DPYD, AKT1, CCND3, DDR2, AKT2, CDK6, BRCA2, CCND2, CSF1R, ERBB2, CCND1, ESR1, ABL1, ARAF, BRCA1, ALK, EGFR, CTNNB1, APC, CDKN2A, CDK4
Column: CAM4-12-17632-s002.xlsx-S1_GeneLists-Unnamed_1
Caption: input materials and practical sequencing depths based on the manufacturer's technical performance reports (Data **S1**)  Table S1. Table S2. Table S3. Table S4. Table S5. Table S6. Table S7. Table S8. Table S9. Table S10. Table S11  Click here for additional data file

Genes (24): KEAP1, MET, IDH1, FBXW7, GNA11, KDR, KRAS, FGFR1, MAP2K2, MLH1, EZH2, KIT, FLT3, FLT1, FGFR3, JAK3, MAP2K1, JAK2, FLT4, FGFR2, IDH2, GATA3, GNAS, GNAQ
Column: CAM4-12-17632-s002.xlsx-S1_GeneLists-Unnamed_2

Genes (24): SMO, NFE2L2, PMS2, STK11, PDGFRA, RNF43, PTEN, PDCD1LG2, MSH2, RB1, RAF1, PIK3R1, TERT, PIK3CA, RET, MTOR, PDGFRB, NF2, NRAS, MSH6, ROS1, PTCH1, NTRK1, SMAD4
Column: CAM4-12-17632-s002.xlsx-S1_GeneLists-Unnamed_3

Genes (5): VHL, TSC1, UGT1A1, TP53, TSC2
Column: CAM4-12-17632-s002.xlsx-S1_GeneLists-Unnamed_4

Genes (24): ASTN1, CDH12, ABCC5, BRCA1, BRINP3, BRINP2, ADAMTS16, ASTN2, APC, CDH18, ADAMTS12, ACTN2, BRAF, BCHE, AVPR1A, ALK, BRCA2, C6orf118, ABCG2, C6, ARFGEF1, BPIFB4, CACNA1E, CA10
Column: CAM4-12-17632-s002.xlsx-S1_GeneLists-Unnamed_6

Genes (24): HACD1, HTR1E, HTR1A, GRIN2B, KCNB2, HECW1, ITSN1, HCN1, HCRTR2, GRIK3, KCNA5, GRM8, IFI16, HS3ST5, ITGA10, GRIN3B, HTR2C, HS3ST4, GSX1, IL7R, GRM1, HEBP1, INSL3, GRM5
Column: CAM4-12-17632-s002.xlsx-S1_GeneLists-Unnamed_9

Genes (24): ROS1, SMAD4, POLE, SOX9, SLC8A1, SLC39A12, SLPI, RNASE3, SLITRK1, PREX1, SLITRK5, POM121L12, SLITRK4, PKHD1L1, SLC18A3, RIN3, RFX5, RALYL, SLC6A5, RET, SEMA5B, ROBO2, PIK3CA, PIK3CG
Column: CAM4-12-17632-s002.xlsx-S1_GeneLists-Unnamed_12

Genes (69): RNF43, NF2, GNAS, MTOR, CCND2, BRAF, STK11, GNAQ, MAP2K1, PDGFRB, MLH1, ARAF, ALK, ESR1, TSC2, KIT, TP53, FGFR2, ABL1, PTCH1, SMAD4, PDCD1LG2, IDH1, EGFR, ERBB2, PIK3R1, APC, MET, KDR, AR, FLT3, PTEN, CDKN2A, KRAS, BRCA2, DDR2, GATA3, PMS2, CTNNB1, IDH2, SMO, VHL, RB1, CCND1, NFE2L2, BRCA1, CCND3, CSF1R, FGFR1, JAK2, FLT4, FLT1, NTRK1, MAP2K2, AKT1, FBXW7, MSH2, ROS1, MSH6, RET, PIK3CA, CDK4, TSC1, NRAS, CD274, GNA11, KEAP1, PDGFRA, FGFR3
Column: CAM4-12-17632-s002.xlsx-S5_LowCoverageVariantsExpPanel-Gene

Genes (76): KIT, ABL1, IDH2, MET, FGFR2, NFE2L2, BRAF, FLT4, PIK3R1, ERBB2, AKT2, MSH2, CD274, MTOR, CTNNB1, ROS1, SMO, CCND3, AKT1, RB1, DDR2, GNAS, NTRK1, BRCA2, SMAD4, NRAS, RAF1, GNA11, TSC1, PDGFRB, JAK3, ESR1, KDR, FLT3, PDCD1LG2, ALK, CCND2, EZH2, NF2, APC, RET, CDKN2A, VHL, KRAS, EGFR, MSH6, MAP2K2, GATA3, CDK4, FLT1, STK11, MLH1, CSF1R, TSC2, PTEN, MAP2K1, FGFR3, IDH1, TP53, AR, CCND1, RNF43, PTCH1, JAK2, KEAP1, PMS2, CDK6, BRCA1, ARAF, PIK3CA, TERT, DPYD, PDGFRA, GNAQ, FBXW7, FGFR1
Column: CAM4-12-17632-s002.xlsx-S8_HighCoverageVariantsExpPanel-Gene

Genes (6): DDR2, MSH6, EGFR, KRAS, PTEN, CSF1R
Column: CAM4-12-17632-s002.xlsx-S9_BALVariantComparisons-Unnamed_2

Paper: PMC10524020
